Gene lists read by software from the paper's tables and supplementary files (Rummagene). Names were converted to human gene symbols, whatever the organism studied; row order is not kept.

Genes (819): EXO5, CACNB2, KRT18, PNRC2, CLEC4G, VAMP7, PCM1, KLHL1, OR4C11, MKKS, NT5DC3, YBEY, DMRTA2, HSP90AA1, GNGT1, COX5A, NFKBID, H3C2, PBX2, PSMD7, H1-10, UCN, AKAP9, APC, PRKD1, PLPPR3, TPR, P4HB, NDUFC1, PRPF8, RDH10, BCAP31, EHD1, PLCL1, EPPK1, PTPN11, MAK, GPR68, CDK6, F3, RAB3GAP1, PARK7, DLL4, PRKN, HLA-DQA2, FARSA, TSPAN32, ADCY4, ATP12A, KIF3B, FYB1, PPP3CA, STIM2, TP53I3, PIP4K2C, MAP1A, JCHAIN, FKBP1B, MYL6B, CNKSR3, MEF2C, PAQR7, ATF5, FECH, SRI, SLC38A4, SLC22A11, ATP1A1, DAPK3, PCBD1, DMAP1, E2F3, CPT1A, ZDHHC6, TEX261, EZH2, INPPL1, USP34, SAMTOR, CTNNB1, INS, COX10, KCND3, OSR1, XPO5, OR11H2, FOXF1, TBX4, DMRT1, HSD17B3, MTOR, TRPC6, DLG4, PTPN13, APOE, XRCC3, ARHGEF39, GDF7, GLI3, TAX1BP3, CHERP, SCARF2, EDNRA, PDK3, PPP1R16B, B3GALT2, HLA-F, SSTR2, S100A12, DUSP16, SVIL, AXIN2, MRPL36, TCF7L2, DHX16, EIF4G1, AXIN1, SLC24A4, KLRC2, STRBP, ERBB3, PAK1, RMDN3, BIN3, PSMC2, DYNC2I1, KCNV2, LGI1, LYN, WNT5A, TNFSF4, PARG, EPHA8, SLC27A5, PENK, PACS2, SULF1, GGTLC1, ARHGEF1, GCHFR, SGSM3, RIMS2, HS3ST1, NPRL2, NUP98, PSEN1, EIF4A3, AKAP8L, H4C3, MYH9, C6orf136, TYK2, BAK1, ZP3, PARD6B, PALB2, OTOA, CD63, CIAO2B, C5, DEFB103A, ERCC6, CHMP6, NOD1, EP300, PYCR3, IGFBP5, ASCL1, VAPA, LMNA, MARF1, AREG, TBC1D8B, DOLK, TMPRSS3, VEGFA, PRMT7, EGF, BATF, EVI5L, MPL, NPY1R, ERBIN, VMA22, JADE3, MAL2, IL10, ECPAS, ZNF136, IL23A, WBP2, GDNF, KLHL3, MSL3, RPS6KA1, PIDD1, PTAFR, YWHAE, DEFA1, ARFRP1, IVD, PBX1, ANK1, KCNIP3, SMNDC1, ALG14, NPR3, SPINK4, RAB11A, C1GALT1, ACSL5, UBP1, CTDSPL, DACT3, UBB, COPS5, KRT1, PYGM, HDAC9, IFT172, DDO, PECAM1, KLK10, VIL1, SPANXA1, H3-5, OR6V1, RNF180, WASHC5, GNAS, KCNN2, KANK1, RRAGA, MAP2K1, RPS19, NFE2L2, CBX3, RAB7B, AKAP5, FLG, OR8H1, RAB15, CD14, AMFR, CD209, ZDHHC11B, BCHE, FZD5, GJA10, IMMP2L, UBE2L3, MARCKS, IRF1, FAT2, ACTC1, FADD, SEMA4G, NDUFB10, TIPE3, SERPINA1, SDC4, FGF23, CLDN1, CXCL1, CNPY3, SHH, S1PR3, CPVL, RAB11B, CERS6, MPST, PEX19, MAPK8IP3, MAF, IL18R1, CDC42EP3, FUT2, DHRS9, DUSP10, UBR1, CDC40, CHN1, SPRED2, MAD2L1BP, CEBPB, INTS6, NKX6-1, UROC1, OAT, CADM1, ANO1, FGD2, BASP1, SCN4B, ARL2, MED28, NFKB1, SLC24A5, ENPEP, OR51I1, ACTN1, CARTPT, HIP1, CCL16, H3C13, JUP, CENPI, PNKP, TNFRSF14, JAK2, EPHB1, CAPRIN1, PTGS1, PPIG, RAB43, TMEM163, MYOD1, XRN1, INHBA, KLHL22, FLT3, WNT7B, KL, CREBBP, RAC1, BAP1, EBF1, CFTR, MLLT11, DHCR24, CER1, MMP14, ASPH, GDF6, ATRX, PPARGC1A, PDPK1, IGFBP2, EEFSEC, GINS4, S100B, ZNF449, CNIH2, PAX1, CRTC1, TTC21B, NDUFS3, P2RX7, ADAMTSL2, CAV1, SOAT1, EFNB1, PYM1, TGFBI, KDM3A, FBXO31, FLT3LG, H4C11, PTCD1, RXRA, RPLP2, IQSEC3, HNRNPD, PLSCR1, FMN1, EPM2A, CRKL, ATG12, CUL3, HDAC2, OCSTAMP, FGF16, MTFP1, SKI, IRAK1, NUP37, RPS17, CYP19A1, PFN2, SDCBP, SLC5A1, CDK7, EPHX2, UBC, ITPK1, CADM4, PTX3, ST8SIA1, PGAP2, OTUB1, KRTAP5-2, A1CF, DEGS2, TGFB3, COL2A1, OR10H5, UNC5B, ARHGEF33, ARHGEF2, RAB32, CFB, CHMP2A, IL12A, ITGA11, MIB1, PSMB8, IFNG, MLST8, ATP5MC3, ITGAL, MCM6, SIN3B, GNG12, CXCL8, HLA-DQB2, P2RY1, GIMAP5, MYO9A, RANBP2, MKNK1, GSTP1, APCS, DNAJC21, DMPK, PTPN2, DNMT1, KCNE5, UBA52, METTL21C, CD3G, SLC5A7, IL17RC, BRD4, AADAC, ONECUT2, ADRB1, BANP, NTS, PLEKHG5, SLC22A4, ACE2, CD44, CLIC3, LMCD1, STK24, RUVBL1, TRIM59, PRKCE, MRPS9, BTRC, APBB1, MELK, CDK5R2, TRPM4, NPAS3, MLXIPL, HOXB13, VDAC1, TACR2, SLC38A8, ST8SIA3, HSPA1L, LRRC4, LGR4, SLIT3, CXCR3, INSRR, SYT4, ANXA1, COL1A1, CCT4, RAB6A, CACNA1C, TYR, IL2, SOX18, DCK, KLHL24, ITGA4, BIRC3, TRIM38, UFD1, DACT1, CCL2, SLC6A9, NUDT21, EPHB3, CDC50A, SIRT3, LPAR2, CHRNB2, RPL22, SRSF10, SLC18A2, SUPT16H, CALR, LRP1, FGF7, TNFAIP3, KCNJ11, NAGPA, CIMAP2, PIK3CG, KCNK18, PAFAH1B1, NEUROD6, PSMB10, OXCT2, FGF1, MAP3K7, AP3B1, GSTA4, CALCRL, HCN1, CSPG4, FMN2, TRAPPC4, COA3, TECTA, OR1E2, BMPER, ASCC3, RHOQ, GPAT2, LEF1, SYP, NSMCE2, TDRKH, INPP5K, PSMB1, MAPRE1, SLC24A2, DTNBP1, SLC26A3, CLC, TRPV4, TCIM, WDR48, TRIM27, DENND5A, PSMA7, CLASP2, ADAR, NEDD8, TRIM3, WDFY4, ACR, ATP5IF1, NLRP2B, C5AR1, CA7, DPYSL4, PRIM2, SIX1, KLHL13, ULBP1, ANXA5, EPB41L5, TMEM165, TAB3, BMP7, DLG3, G6PD, PYHIN1, RAB5C, KIF18A, SLC22A6, KCNN4, TSPAN2, TUBGCP2, MUC1, CALM1, ATP1A3, ITGA2, AHR, GINS1, POLA1, TNFSF11, UCHL5, GABBR1, IL18, ACTN2, H2BC12, TBC1D3B, ADAM9, LDLR, CREB3L3, SUN2, HAND1, ACTR3, ADA, TRAF1, STIM1, SNAPIN, NTRK3, FER, RASAL2, ARRB1, TGFBR1, CDK16, KISS1R, HMGA2, SLC7A1, RPS27A, TRIM69, IL22RA2, HDAC4, MTA2, MBD6, H4C9, ATP2A1, ZBED3, MRPL50, TOMM40, PTGER4, SPATA20, PAWR, RAP1A, GPT2, TSPO, GSK3B, CD40LG, LINGO1, RPS14, ABL1, IL1RAPL2, NR4A3, CCS, ADCY3, CA4, CLIC5, STX6, STX3, RTF1, PRKD2, BTG1, KLHL40, CACNA1A, GABARAP, MREG, BAIAP2L2, HPN, ANXA4, SAXO6, REXO4, CCR2, ZIC1, TNC, PADI2, IGFBP3, PIGU, RAD21L1, FIGNL1, CYBA, SLC27A2, AK1, NRCAM, OR2V2, PRKACG, LIFR, BMPR1A, KAT8, SOX8, CXCL3, EXPH5, PDCD6IP, MOV10L1, EML5, CTNNA3, MAPRE2, CLTA, SRD5A1, DNER, PER2, CHRD, FBXW5, MIF, KCNC4, FBXO7, CRPPA, FOXA1, UGT1A5, BAD, ODF2, PAX8, CD36, ATF2, OMA1, ST6GAL2, PIM3, SLC7A9, SPATA32, PABPC1L, NHERF1, LEO1, NF2, CNGA3, ETS2, MSN, CENPC, CYP2C18, CD55, UPRT, LRRK2, POLE, LHX1, UBE2V1, ADCY6, SMO, CSNK1D, RELB, FOXA2, POC1B, TARS2, CFAP54, MRPS18C, RASGRP1, NODAL, ATP1B3, STEAP1, BTG2, RUFY3, TNFSF13, PDLIM5, POLR1D, CYBB, NGEF, BLK, BUB3, CENPF, NOL3, MAPK8IP2, RPH3AL, ALPK1, BBIP1, NKX2-1, ARPC5L, ERP27, FGF9, WFIKKN2, CREB5, XPC, ITGAV, P2RY2, ITGA3, RPS6KA3, NSD2, RANBP9, HIF1A, TG, DMTN, NF1, CACNA2D2, DOLPP1, IFT27, NDUFB5, CHMP4C, HORMAD1, DSG1, GPX1, OR8J1, RTN4, STEAP2, MCEE, SOS1, HLA-DRB1, H4C1, ITGB1, TRIM13, HLA-A, SDHB, SLC27A1, GCDH, ITGA5, SRR, NOX1, PSMD11, PPARD, NMUR2, TSPAN12, SGSM2, BPTF, LCMT1, ITGAM, EXOSC2, ATP2B1, KIZ, CNIH3, GUCY1A2, PRODH, SLC12A2, PALD1, CD2AP, SLC26A1, FNIP1, PCDH15, KPNA3, KCNJ4, TNFRSF12A, PTEN, CUL7, PDGFA, NME5, UBE2D3, RARG, RPL18, ACSM1, SYT1, KCNE2, PLAT, HRH4, RAP1GAP2, GBP1, TSPYL1, NETO1, DBNDD2, COL3A1, CHGA, SATB2
Column: pone.0200003.s006.txt--Unnamed_190

Genes (815): MAVS, SPINT2, PYY, GJA1, UNC79, ATP6V0C, SYNE2, XDH, HOXB2, TCF21, MAN1C1, TPTE2, CYP2C9, CCL15, ZFPM1, ABLIM3, SLC24A5, PLA2G6, UCN, POLR2B, ZNF354C, ZNF292, ABCD2, KCNJ5, PSMD9, PIM3, TP73, ALDH3B1, EIF2D, VPS41, PTCH1, CXCR1, APEX1, NMUR2, OPRM1, NMT1, TPP1, NR2C2, PLPPR4, KEAP1, FOXD4L3, PRKN, TIMP2, STIL, TNF, MAP3K8, MAPKAPK3, ORAI1, HLA-G, UMOD, SIRT7, CSTA, KCNC2, FGF8, C5, PSMD11, ELOC, MRTO4, POFUT4, FEZF1, SOX9, METTL25B, NME1, ARPC2, AKT1, MMP11, LSP1, OR51I2, S100A1, NYAP1, HFE, GPD1L, GOLPH3, RPS2, SPI1, NMNAT3, NOB1, KCNJ2, YEATS4, NPPA, STRA8, SPAG1, RHBDF2, ORC2, PLA2G2A, TRAT1, VDR, SLC3A2, AK3, MAP3K7, WIPF3, TOMM20, ITGA3, ABLIM1, FASTKD2, TLR6, CX3CR1, RHOBTB3, HSD17B6, UXS1, TET3, NGF, A2M, TAL1, SYT12, ITGB1, IRAK2, INTS12, OR4K3, ATP6V1D, KMO, ACVR1B, FAT4, C4A, CAPN10, SYT9, PSEN1, TRPM2, CDK5R1, MAPT, PAWR, SLC35B4, HRAS, PHF6, DRD5, OTC, KRTAP29-1, HSBP1, KCNQ1, UBE2E1, MYB, CCR5, PHOX2B, DPEP1, TBXA2R, PUS7, MYC, ZNF253, MEN1, IFNGR2, NEDD4, CDC25B, TAB2, RAC2, CALCA, ABI2, WNK3, SLC12A2, SLC22A5, GZMB, TFDP2, SERINC1, SLC25A12, GART, BGN, HMOX1, SULT1A3, EPHB3, SH3PXD2B, PGLYRP1, LOC102724197, ATP6AP1, SRRT, SLC22A2, THOC3, NHERF1, FGF9, OR4A47, COL1A2, GLYATL1, NRAS, SRSF9, FADS1, IL19, MESP1, SREK1, GRIN2A, SLC1A1, RACGAP1, MAP2K5, POLR2E, ACADVL, F9, KPNA3, CEBPB, STAR, CTBP1, SLITRK3, MMP28, SAMD4A, B4GALT6, RBM22, KPNA1, PTPN6, ELF4, PRKAR1A, BOC, PER1, ALDOA, CACNG5, APOA2, UVRAG, DIO3, MFF, DLL1, SYT11, SCARB1, ACAT1, TRH, TERT, UBE2I, PLXDC1, RUVBL2, EGR2, RNF185, NTF4, SCN2A, COL8A2, PSD2, KIFAP3, TBC1D24, GMFG, RGS10, EGLN1, ARHGEF15, ARHGAP22, ANGPT2, SH3GL1, APOD, CLN8, WNT5A, GSTM2, PHC2, NLRX1, P2RX3, APOBEC1, RPL36, CEP192, HPGDS, DAND5, ELMOD2, GUCY2D, PEX1, CXCL12, OR1L6, EHD1, PDE4C, AZU1, SLC39A10, PSMA5, USP17L2, SCN1B, CCND2, MSH2, COQ3, MORF4L1, SEC16B, NOTCH2, TMX3, FAM13B, TYMS, CACNA1D, VANGL2, ABHD12, PIP5K1C, C2CD2L, GPR65, ALKBH1, ATP2A3, CHMP5, MDFIC, DNAJC19, CHMP2A, KIAA1586, TFE3, UBB, PCBP4, IL18, HMGCS2, ABL1, CIMAP3, RPL26, TUSC2, ATF2, IL15, KCNJ10, CPXM2, STX6, PF4, SLC25A36, PSMD6, ELMO2, FBN1, PTBP1, PKIA, KDELR1, GATA3, ARRB2, TLR2, LCK, NUP35, CCL24, GAB1, IL12A, CCL7, ZNF502, CDK2, KSR1, CX3CL1, FOXJ1, SIAH1, ASB4, STK11, MAPK8IP3, PSMB11, SEMA4D, SLC4A10, TSPY3, DLG3, BLOC1S6, DACT1, RPL12, TMEM175, PSMA1, TMEM67, EMD, BABAM2, PSMA2, LYN, P2RX1, NUMB, RPP14, ATP2A2, SHANK3, CCL11, HES1, TMED6, ATP10B, PTGER4, KCNQ5, AKAP8L, CCNK, MDN1, GRIK2, PSPH, STK11IP, NKX2-5, ABR, SETD7, ANO1, ZW10, TJP1, SPARC, NANOS1, USP17L8, GNAQ, CHPF, SNCB, DYRK1A, ZWILCH, DNM1L, CALR, OTP, HACL1, C5AR1, ADAM12, CDC14B, PRKACG, RSF1, AADAT, HLA-DRB3, CCN1, SPAG5, ADCY5, KCNA6, HNRNPK, PLXNA3, CDC26, MDGA1, EDNRA, BDH2, SLC6A14, CUBN, SLIT2, SRD5A2, GALNT12, HDAC3, TSEN34, IFNA7, CNGB1, CDKN2A, ZNF296, PADI4, COL3A1, MAGED1, NFIA, ITGB2, CCNH, ACVR1C, MKKS, SFN, NBN, AKAP8, ALDOB, INS, AOX1, SLC17A6, SEMA6D, MAPK9, GNAS, TXK, PPP1R10, ERO1A, RIPK3, NRG1, KCNK5, MYH6, ABCC11, CDC42BPB, GPER1, DLG1, PRAMEF1, RAB5A, TEK, MAPK14, KCNB2, SMC5, VDAC3, MBD4, CAMK2A, UBE3B, GHSR, IDO1, C1QTNF2, LGALS1, KANK2, ANKRD1, SPATA31A1, RPS8, BRCA2, OR8K3, SGIP1, SLC6A4, TACR2, SENP3, SGK1, FBXO5, NSMF, EPB42, CAPZA3, RPL27A, H2AC19, SRR, UBA52, PKDREJ, CSF2, PML, NDUFA13, IFT52, SCYL2, HSPA1A, TRIM63, PIK3R1, SNX21, FLOT2, FBXW2, PDE6G, H1-5, NUP85, CD74, F2RL1, CHMP4B, MLYCD, GCK, SYTL4, IGF1, NANP, LRFN3, LEP, PSME2, SPRY1, TRIM37, CAMK4, BIRC3, SERPINF1, PIWIL2, SCN9A, RGP1, PSMF1, VAV1, PPM1A, RPS20, CISH, ATP13A2, TIGIT, HDAC5, TTN, STOML2, FCGR1A, NEBL, TPRG1L, SOS1, DUSP1, STAT5A, NOS1AP, ADORA1, SLC25A10, ENPEP, IRF7, TRIP11, ROBO2, GBP1, KATNB1, RPGR, SMC1A, FBXO31, ARHGEF25, MEIS3, KLRC4-KLRK1, AP1AR, EMX2, NAGLU, HSP90B1, KYNU, SORBS1, FYN, HDAC6, ING2, VCPIP1, SMPD1, JOSD2, CCDC154, CHRNA1, TNKS, TBX2, PPIL2, CHFR, SSTR5, MAPK7, ANK2, INPP5J, GTF2H3, NHP2, PLXNB2, ITSN2, ITPKB, RO60, SLC23A1, KIRREL3, NR4A3, HIF3A, SRP54, PTH1R, PANX1, JPH2, PSMB9, CLN3, HTRA2, ISL1, CD4, MRPL15, UBR5, AIFM2, DEFA1B, ALOXE3, WDSUB1, HPRT1, MBIP, HCAR2, TPX2, SUMO1, RPLP2, BCL2L2, PDGFA, RASA1, CD3D, SPINT1, RAB27A, PSMD8, LRRK2, TCHH, AGAP9, TOP2A, TOM1L1, MSX1, WDTC1, FASTKD3, MCAM, UBA3, SREBF2, IFI27L1, PTPN1, ATP5IF1, GABRB1, ZMYM2, TMED10, SIN3A, POLR3B, DHPS, CRH, SLC25A3, TDRD5, OR4S2, BMP2, REL, WIPF2, PPIA, DGKE, GREM1, NPFF, MEI1, OR52E1, ADRA1B, MECP2, PARK7, LDLRAD4, HLA-DRB4, TAF11, PIK3R2, NR4A1, FKBP15, RXFP2, ATPAF2, TNFAIP3, MEOX1, LHX3, PEX13, ARHGEF5, MYLK, TP53BP1, POLR2F, FGB, HCRT, CLN5, RPA3, SIRT6, PKP2, KAT2A, ATP6V0A4, RIPK1, UMPS, POU5F1, AGO2, SEMA3C, MCM7, EEF2, FA2H, PSMB10, NEO1, SEC16A, CHUK, MCHR2, PKIB, SRC, RXRB, BAG5, ANGPT4, SPIDR, LOXL2, PMEPA1, ARK2C, PIGT, OPTN, PIDD1, SLC27A2, FGFR3, FOXH1, XCL1, MAPKAP1, RRAGC, ATG16L1, CDC25A, DRD2, MED27, AVPR1B, ACSL3, TEKT2, ITGAM, MCAT, SRPK1, OR1J4, NAPB, CASP9, CHMP6, B3GALT5, ZNF622, SLC12A7, ZCCHC2, JAK2, FANCL, CHRNA3, CCT8L2, KYAT3, NBPF3, CDK1, KCNJ11, EPHA3, SGPL1, GPR55, RAC1, PSMB7, RBPJ, NDUFS8, SLC30A5, EIF2B5, ALDH1A2, KIT, DRD3, GPLD1, IL4, CDC20, TIPARP, STK35, ZNF675, RPL32, MMRN2, NTMT1, ENPP2, AHCY, HMGN1, SLC25A40, OR2T27, MFNG, PEMT, PSMA3, ST3GAL4, ABCC4, SRGN, ATP12A, UGT1A5, KRT18, CKAP5, CD5, AURKC, MIXL1, MAD2L1, FZD5, LCP2, AXIN2, LAMTOR3, PRKAB2, PLA2G4B, DGKI, MAL, MTMR7, MYO10, DNMT3A, POLR3A, FOXB1, PRKDC, OR10G3, HGF, LIN7A, ZSCAN21, SENP2, HMGN3, TLR5, APTX, TSG101, ARID5B, FBXO9, ORMDL2, MAPK12, TULP3, GPC3, SULT1A2, PARD6B, OR8K1, ASNS, HERC4, THNSL2, RHOA, GPR161, RASL10B, PSMC4, DNM2, MTA2, GRIN2C, CHD4, SLF2, RAB11B, SLC37A4, CALM2, NDC80, NDUFS2, RNF2, PLAAT5, ABAT, TFAP2B, OR51V1, TIAM2, NFATC4, PHKG2, FEZ2, SFPQ, LGMN, ARG1, SPTBN2, PTGER3, SMAD1, CALM1, HDAC1, SH3D19, PKD1, GRHL3, RPS18, DNAH11, FDXR, SRF, PSMC3, SCGB2A1, CENPE, COL4A6, TNK2, NF1
Column: pone.0200003.s006.txt--Unnamed_191

Genes (806): MYRIP, RACK1, IL1A, SEC24D, PSMB3, TRMT1L, NOD2, PDCD2, RPN1, SLC12A2, XK, UNC93B1, PI4KB, GP1BA, SPP2, HMGB2, PAX2, CXCL16, PRLR, S1PR2, RDX, SP1, COX7A2L, OXT, PSMD4, CKMT2, VCP, F2, EREG, GCNT4, MRC1, FOLR1, H3C13, DKC1, WNT1, RARB, TTF2, STX6, BMX, TARBP2, AHSG, LYN, ZNF451, NNT, GPR55, RPS28, OLIG2, S1PR5, GALNT13, STAP1, HMSD, ODF2, NUP214, SPTBN1, SERPINB6, GPLD1, OR5AS1, PCLAF, TRIM23, STRADB, MSX1, SLC7A9, PLPPR1, HIBADH, SOCS1, GRHL3, ADGRB3, PLVAP, APOA2, SOX1, PURA, NEUROD1, NPEPL1, SLC38A9, ZFYVE27, DLD, H2AC13, SOCS7, CEP290, FGF16, IL18R1, OR7G2, OR6K6, PRM1, IFNA7, COL1A1, TRIP13, ERBB3, RPS3, SERPINE2, KIF5A, TNFAIP1, FOXO4, NDUFA9, POU1F1, GRK7, EVC, STK36, NEDD4L, TLR3, STARD7, IRF4, HEY2, PTPN5, MYADM, PSMB8, CXCR2, PYCR1, C5, LGI3, PTK2B, CCL19, BLOC1S2, PCYT1B, PMPCB, SLC6A19, FZD3, CACNA1B, CPNE9, NOTCH1, MERTK, FGF4, FZR1, STRC, INSR, MAPKAP1, PHKG2, NTSR1, FER, TBC1D16, PARD6A, GLYAT, KRT27, POLE4, MAFF, CPNE1, GALNTL5, TCN1, FLT3, TCIM, CTSZ, NUP62, LIAS, SPOP, NDUFAB1, PEPD, MGAT4A, RSPO1, YBX1, HYOU1, VIM, HES1, MAX, ADRA2C, ELF3, CD74, INTS6, DCHS1, TOMM22, STX1A, SPRY1, SLC46A2, FGA, AKT1, C5AR2, SLC1A4, DDB1, DMD, ERRFI1, SOX10, UBE2H, NECTIN1, DUSP21, ANAPC4, LATS2, NACA, MLH3, FXYD4, RNASEL, PDGFRB, F2R, MGAM, CASP5, WNT7B, MAP2K6, LRRK2, OPN4, CHRNA5, ERC1, SLC8B1, KRT4, DCP2, CCNT1, SLAMF1, CD300C, HLA-DRB4, RAMP3, SLC35A3, UQCRHL, PRDX3, LONP1, THBS1, SEMA3D, POU4F3, GNAO1, BBS7, RANGAP1, CRK, CCL2, GNAS, OVOL2, SP5, LSM14A, GRK3, PSMA4, PEX7, ALS2, PLPP3, SREBF2, ODAD1, TRPM5, ABL1, AZU1, TENM2, TRIM27, HLA-DQA1, NONO, TRIM14, POLR2A, ANGPTL4, NRP1, SUFU, IQGAP2, RRAS, NAA16, GLP1R, RB1, ITGAV, COX7C, H4C3, CTSC, SPTA1, BECN1, WIPF2, SLC25A53, SPTSSB, MCF2L2, ABCA4, ASPSCR1, UBASH3B, RPGRIP1L, EXOSC2, PSMC5, GHRL, TDRD7, STBD1, CCL26, PLAU, PACS2, RAPGEF2, TNFAIP3, RTRAF, SRPK2, CRISPLD2, PGPEP1L, POP5, PIEZO1, KCNK3, LTF, SPATA2, BAD, NRXN1, PRKACA, RNF138, OTOR, RGS12, CAV1, KMT5C, MEGF8, SLC2A11, PEMT, WNT4, UHRF1, LAT, ARHGEF1, TINAG, PRPF19, CYGB, TGFB2, APEX2, DNAI2, MOSPD1, ZMYND15, TNKS, CEBPG, VIT, ORMDL3, ARFIP1, NRIP3, LIPC, KLK3, FLNA, ANKRD1, S1PR3, LEMD2, MIS12, SLC26A4, PROK2, MYL6B, GALNT11, MYH6, ATP6V0E2, OR4C6, REST, TRIB1, PDCD10, GALNT7, USP16, FGF10, BARD1, MOG, NDUFC2-KCTD14, ZFX, CDYL, SAE1, ZNF280A, PSMD6, MEOX2, DNAH3, DNAJC19, IGF1R, FGR, KCNK13, CCT6B, ABRA, MSTN, IGF1, HMOX1, MAPK14, VTI1A, PALM, LCLAT1, PIK3C2G, SHANK3, DIPK2A, CNOT6, RNMT, OXCT1, SCAF1, FCER1G, EPHB1, SKAP1, CIB1, SERPINA10, RP1, SF3A2, TECR, CLEC4E, TACR1, TAC4, VAMP7, MAPK15, TRIM34, ODC1, NCKAP1, MUCL3, NRG4, PIGR, UNC5C, GBP7, MYO18A, SLC7A8, DMAP1, STK4, PSMD10, TRPC1, GADD45A, PRAG1, OPHN1, CARD8, DOCK1, CCL11, FOXB1, KAT2A, PDGFB, MKRN3, CDHR1, EHD3, GJA5, GNRH1, ROBO2, IRAK3, RNF125, EPHB3, GPM6A, RPS21, CIAO2B, CBX8, CASK, DYSF, PRDX4, MOB4, MDK, SIX4, NAIF1, GRK1, DSG1, HTT, FRMD7, OR1S2, TLN2, RSRC1, EMB, KIF2B, GPR143, TMEM11, RANBP2, MAP3K11, ITGA1, GAD2, GBP1, LAMA2, B3GALT6, NPTX1, TENM4, ABHD4, CCN5, IFIH1, ATP5MC2, GLRA1, ATP6V1D, RYR3, PCMTD2, DNAJC1, RXRG, UBE2M, WASHC4, MBD3L2, IGF2BP1, THY1, ATAD2, RTN4R, ARHGEF2, ADORA2B, RINL, AJUBA, GPD1L, MRE11, SLC19A1, ADAM8, BYSL, ITIH1, CNOT2, UBE2E2, MACROH2A2, FLOT1, SLC23A1, KIF23, A4GNT, KRT18, PIK3R4, KCNE3, STAT3, CD4, CCL3, SPAG9, SIRT7, FEN1, INHBA, PTEN, HIPK3, HCRT, CNNM2, CAV3, GSR, CDC42, GNG8, ANO6, AGAP1, OGFR, PITX2, IQCB1, PTN, AMPD3, RUVBL2, RRP8, IL6ST, NTHL1, NTRK3, PBX1, TMOD4, FGF19, RAPGEF3, C5AR1, NAPG, H1-1, FLOT2, NME8, KIF3A, WNT10B, KCNJ11, PPP2R3A, EDNRA, SMAD1, FSD1, PLEKHA1, RBBP6, ID4, INSIG2, ALOXE3, RAB9A, CRHBP, MYH14, AGBL4, SLBP, RYK, KDM5A, LAMC2, RTKN, PPA2, HOXA5, HSPA8, DNAH1, PRRC2C, LIN52, PAM, MAD1L1, KHDRBS1, PAQR6, PDXP, THBS3, NFKB1, RTF1, CALM1, ARRB1, DLG1, DMRT1, DMPK, KCNA5, PDE4B, ONECUT3, PMAIP1, GPRC5B, ACER1, SENP2, DLX1, TRIP4, GABRA5, CTR9, NDEL1, MDM4, CD207, IFNG, SOX11, PSMC4, SOS2, GTF2H3, TNR, NCBP2L, PIK3R3, ATP1A4, RPS11, PEX11A, MRPL33, CARMIL2, SMAD2, STIM2, RAB27A, LILRB1, ZNF335, CDK3, CELA2A, H2AB3, GSTP1, TTR, PIK3CA, CTSK, CHAF1B, USP17L2, GPAA1, MMAA, ARHGEF6, HDAC5, FGB, UNC13D, APOBEC3F, CHD7, IL12B, H2AB2, NCOR2, RABGEF1, CDKN1B, TXN, PSEN1, MRGPRX2, PSMA2, OR8B2, C1QTNF1, HOXC4, MTA1, NKX6-1, ITK, TUBG2, OR2T33, SLC6A11, RPLP0, NGF, DPY19L1, ANG, PSMD9, GTSE1, ALG5, KRTAP21-1, PAWR, MICA, ZCCHC2, PTPN2, ATP12A, PAK1, SLC36A1, RHOG, SLC5A11, NUP205, SLC25A25, HECW1, SYTL4, KIF4B, EGFR, TNF, ETFBKMT, ITGB5, GABRG3, CDH23, PIAS2, TMOD1, MYORG, UBE2G2, TRIM40, MAB21L1, ESR1, LRRC4, RTP2, PRKAG2, DYNC1LI1, PRXL2B, CD27, ADGRF5, SRPK1, RPE, EPO, TMEM33, FKBP1B, REP15, CHST4, HPX, H2BC21, ID1, REEP2, TYK2, VKORC1L1, ASS1, NPY1R, ATP8A2, MOV10L1, SMC3, MYO5A, DMRTA2, TMBIM6, SSTR1, LRRC66, GALNTL6, PTPN11, HNRNPK, LAMP1, VSTM1, CCKAR, SORT1, CTSB, TLR2, COL17A1, EML1, AP2A1, GLYATL2, OR8J1, SLCO3A1, CCND1, H4C9, ADSS1, GALNT8, SLC9A1, FOXA1, TLE1, CBLN1, RPL7, SPINT2, WNT5A, SLC22A11, RCC2, RAB11FIP2, HPSE2, PLA2G12A, NUPR1, PF4, SLC30A1, ZFP36L1, GNAQ, TRIOBP, CSNK2A1, SLC25A30, FOXH1, ALDH4A1, MACF1, SYK, TLR4, ARF1, CORO1A, TREX2, PHACTR4, PENK, YBX3, ARL2, NPPC, RPL29, NOG, CLIP1, ISL1, EPYC, SEMA6C, PHF5A, IQSEC3, RPS27A, IPCEF1, LRP6, IL5, GATA3, OR52R1, BRAP, BIRC2, GNA13, PAX6, SHROOM2, SMPD2, GLIPR1L1, PIGT, AIFM1, MED1, KCNH4, SPARC, MAN2A1, ANKRD17, NOX4, KIFC3, CALM3, RPL4, EYA1, CD36, STC2, TXNDC2, FKBP6, PAK2, PIGK, TTC5, INPP5D, ADGRA2, PKLR, HIPK1, AP5S1, FIG4, MRPL34, DHX58, IGSF6, MINK1, OR52D1, KIF16B, NLGN1, CCR4, RANBP3L, ADRA2B, BCL2L11, IRAK1, POLDIP3, CERS1, BPTF, SLC26A5, STAT1, CLPTM1, PLK3, ADCK5, BCAN, CLPP, APC, PIK3R1, TOR1A, TRPC7, CDC6, NRCAM, APH1B, SLC22A1, TACC1, RAB3B, FBXL5, UTP11, SATB1, MADCAM1, MRPL3, TPD52L2
Column: pone.0200003.s006.txt--Unnamed_192

Genes (813): UBE2A, DLL1, HADHA, HS6ST1, KCNH5, TRPV4, S100A8, KISS1R, NME1, LAMTOR5, SIN3A, KCNA3, SKI, PIP4K2C, SMAD4, ABCC9, GNG5, MDM2, NOVA2, PFKL, OR1S1, GATA3, WDR46, ASPM, PRPF8, SCARB1, ARRB2, HMGA2, NPLOC4, RAB1B, CXCL3, MAN2A1, NOTCH1, PARP9, DCUN1D4, LEFTY2, SPINK7, RNF145, OR52H1, GABRP, HECW2, TAGAP, HOXA2, PRKACA, ENPEP, DRD3, MMP16, IMMP1L, RALGAPB, ZP3, CBL, NRG1, SUFU, PCSK5, SYT2, CYP26B1, C3orf49, ADIPOQ, DHFR2, CNN3, PIDD1, MGME1, IFNA8, MMRN2, PRKX, AAK1, FJX1, ATP5IF1, TBX21, TSPAN14, F2R, PPP1CA, MMP2, RRN3, MIS18A, PAX1, RPS3A, SLC6A1, HSP90AB1, USP11, NSD3, RAD23A, TOP2A, KIFAP3, NOSTRIN, ANAPC10, DHX8, NUDT3, HACL1, PTP4A3, PYDC1, RBCK1, DIRAS2, UBXN1, BLOC1S6, SDHAF1, BMP7, ACP2, PLCG2, NLK, IKBKE, CEPT1, CAT, NR2E3, LIPC, TRIOBP, YES1, RAMP2, FGF13, SLIT1, RAB11FIP3, CDC20, KAZN, ENTPD4, DHX30, SLC1A2, LONP1, MGAT4A, FBP1, STAT6, CHMP2A, ADARB1, RIPPLY2, FTMT, SLC17A9, CCDC13, OR1L8, TSG101, KPTN, CACNA1F, CACFD1, ETV7, AGGF1, SLC25A14, NUP85, SYNGR4, PHB1, RAC1, CNTNAP1, CXCL10, FOXL2, DAXX, SALL4, MID1, CSN2, CFAP20, PPP2R3C, CCSAP, GNAT1, POU4F3, PRKAG3, NDUFA5, POPDC1, CAV3, RARA, RXRA, NPR1, BIRC5, KATNB1, MYH8, ATR, NABP2, ARAP2, CRY1, UBE2G1, TRIM27, SYNJ2BP, MAP2K1, CBS, FOXC1, NF1, HIPK2, STAG1, SDC4, GALNT11, FGF8, MOCOS, PROK2, TMPO, TNC, MDM4, DGKE, PDE3B, TXNDC8, CNOT4, HS3ST2, IKZF1, NUP155, KMO, NRCAM, GCKR, EGLN1, ORC1, NDUFA11, ARHGAP42, ATP1A3, PLA1A, GTPBP10, ETV4, HLA-DOA, PSMC2, SDCBP, SYT3, WNT5A, NCOA1, IDH1, PTK2B, HNF1A, PSMD10, NKX3-1, PPWD1, ATP6V0B, MTX1, XRCC2, SRP9, APEX2, DROSHA, SLC8A1, TBL1X, ZNF207, AP2A2, SIRT2, RAP1A, PDE2A, TRAF2, IL27, ATP1B1, ZNF224, PSMD9, CD28, CD93, MEPE, LRP4, PFKFB4, TFAP4, SIRT1, FN3K, SCOC, CCL19, ABCD2, TGFB2, IGLL5, CTNS, INPP5F, TPX2, ABCG1, GABPA, ANXA5, DCX, NF2, NDUFAB1, GRIK2, SHFL, CCL15, F2, DCTN3, PSMA1, CCL27, SMPD1, PDGFRB, BAZ1A, MRPL54, OXT, SOHLH1, EPHA6, ATF1, EIF5A2, RAB11FIP2, TATDN1, CCNA1, APLN, CRIPTO, CHDH, SYCE1, FSTL3, CCL24, TGFB1, SP100, CDK2, PSMD8, NR5A2, AVP, CYP3A4, SEMA3E, SLC34A2, DPYSL2, PLCB2, KCNMB2, HIF1A, EIF2B5, ALK, SLC22A11, TLR9, ZDHHC18, LGMN, ARHGAP28, TRDN, ZNF830, METTL4, CCL18, NONO, EIF2S2, PTPRC, GNG8, DMD, FGF2, FRMD7, TMEM79, ROBO2, PREX1, KIFC3, CDC25B, DSCC1, PTTG1IP, AFAP1L2, VDAC2, RTN4R, KIT, SLC43A2, CHRNA4, ABRA, SLC25A1, TMEM9, MASTL, TBX20, RNMT, PPARD, BLK, GRIN3A, PLEKHB1, TYRO3, KIF4B, APOBEC2, INTS13, HTR2A, RPS3, NDN, NR0B1, OPTN, TENM2, SPRTN, POC5, PIK3R3, LAMB1, PANX2, ATP2A1, TGFB3, MRPS17, PGS1, APOA1, ASS1, RSF1, FOXA1, SFI1, H4C11, LXN, MGMT, AQP5, PRDM5, ACER3, RGCC, POLR3G, OR10J4, FKBP11, TARBP1, SLC22A8, RAF1, MAVS, RPS23, BBS4, EIF4EBP2, PDGFRA, AP3B1, ENG, IFNL3, SLC46A1, PSMC6, ACVR2B, C1S, FKTN, RAMP3, PEX19, ADIPOR2, MSTN, MAD2L1BP, KATNA1, BCR, KEAP1, PSEN1, EYA2, SSB, HNRNPL, PCDHB5, DGKK, HLA-B, GNA12, CA2, CALM1, ATP6V0E2, MAP2K2, CCNT2, ELMO2, CLEC16A, NUP107, MEIS1, SEC13, SLFN11, CUZD1, AURKA, CDS2, FUT4, IFIH1, NR1H4, RPS7, MYH10, RANBP2, POMK, FES, SNPH, STX4, ARHGEF16, DLD, ATP1B3, IL2, ELAC2, LRP5, GCLC, PCDH9, RNGTT, PTEN, HLA-DRB3, PDE4D, FEZF2, TNFRSF8, HAUS2, NUP62, INTS7, PLA2G2F, KCNC3, GLRA3, LYN, ITGAX, ALDH6A1, MEF2C, EMD, LGALS9, CCR5, ADORA2B, NCF4, OR4K17, GTF3C5, HELZ2, ADD1, PGLYRP1, EREG, PHOX2B, SLC35C1, RBMX, PTGS2, EIF4G2, POLR3C, PRKCG, DNM1, KCNC2, LONP2, ANGPTL3, TICAM1, VEGFD, SNRPC, JAK3, DAPL1, CSK, CSF3, AAAS, TRIM63, ACTG1, GLS, ACE2, PLD1, FAM162A, EXOC1, CP, CYP4F3, ADCY6, MS4A2, PLA2G5, SERPINA3, SLC22A5, MXD4, KRTAP19-4, OXA1L, PTPN6, FNBP1, ENDOG, TNNI1, HTR1D, SMAD3, FABP12, USP28, DRD2, TBC1D21, LPAR3, COL4A2, TIMM9, ZNF177, TRIM16, PGAP3, CCNH, PNP, TBC1D8, MNT, SETD2, SRF, PIK3CA, HLA-DRB1, FECH, DEFB108B, DNAJB6, TRPV5, PLEK, KGD4, XPA, HYAL1, SOBP, KRTAP4-8, ANXA1, CSF2, SOX15, ARF4, PTPRN, NR2F2, FFAR2, SLC24A2, TRPM4, CYFIP1, SETDB1, LOXL1, DUSP19, VAV1, PPFIA4, L1CAM, PODXL, PIK3CG, RORA, SLC6A18, DDX49, PCLO, NRTN, OPN1LW, MT1M, CNTNAP4, SIGLEC15, PML, ELF5, NRP1, MARK2, DIRAS1, HOXD3, LGALS8, CARTPT, BCL3, SETD1B, SERPINC1, FOXO4, CHKA, NUDT9, PIKFYVE, CHMP3, RB1, DLST, UBE2L3, NTRK2, SPTAN1, FTCD, LDLRAP1, KRT17, TLR7, MAPK3, TBC1D20, TMED9, CYB561A3, PGLS, KCNQ3, TMBIM1, SMC5, CKAP5, RUBCN, NMD3, PARP2, PDGFD, TAB1, CBLC, TIGIT, MYBL2, HEG1, PPFIA2, TBC1D26, PLSCR1, SSNA1, CYP17A1, LDB1, DNM2, SLC27A4, SLC30A4, OSCP1, SLC22A4, SYT8, TRAFD1, RAPGEF2, RPS2, MEX3C, PECAM1, SPCS2, PIK3R4, ROBO3, IFNG, TBCC, HHIPL1, VCAM1, GRHL1, IQCB1, BMF, SERGEF, CCKAR, OR5D14, SFXN4, AJUBA, KIF20B, GDF2, SNTA1, NUP42, HTT, SPARC, ADH7, CALB2, GAGE1, HAVCR2, FBXO32, ANXA2, TPR, CNR2, C16orf89, CLSPN, AKT1, EXOC7, GPR161, FGF9, BPHL, SCARA3, CSNK2A1, TNK2, OTX2, RPS17, CBR1, ARCN1, LRSAM1, CDH4, PODN, SELPLG, KIF2C, SMCP, UGT1A3, SNAI1, TARBP2, LGI3, SEZ6, ENY2, RARG, IL17F, RRM2B, SLC25A17, GBF1, SLC4A5, SMURF2, BMP4, ESR2, SLC34A1, HMBS, BAX, RABGEF1, SRR, USP19, MAGI2, CLTCL1, PINK1, RPL23, B3GALT5, KLRC4-KLRK1, INS, TNFSF14, NEDD1, RASGRP4, PDE11A, JPH2, ITGB7, CENPQ, GFAP, PMCH, ARL3, PARVG, EZR, PRKAR2B, SLC27A1, PRDM12, CTNNB1, ARHGEF15, FCGRT, LARS1, CUL4B, IFT70A, UBA52, NCK2, PLEKHA1, ATP5MC1, PALLD, PPM1L, WASF2, ACTN4, PTPRS, CATSPERD, LRP6, NOX1, SLC39A13, DUS4L, CMKLR1, SLC6A7, DCDC2B, IL2RA, HMGB2, CEP72, LATS1, SCFD1, EP300, CCL25, WASL, PTGDS, CD44, MRPL43, EGFR, WDR48, FHIT, ATP6V1B1, RPL11, CSGALNACT1, PEF1, PSMC4, VRK2, TMC1, APOA4, ACACA, LEP, MRPS28, SYT1, DYNLL1, RNF122, FLNB, NPEPPS, CYBA, HSPA8, ADAM15, PLEKHG5, USH1C, LCK, TRIM71, UBC, MYLK3, RAB14, NTSR1, SPTA1, CHRNB2, NLRP2B, HSPD1, CHMP4A, LLGL1, LMO3, OR9Q2, GAPDHS, ELK1, KRAS, GABRA5, MBD3, SLC4A9, OAT, TRPV2, DTNBP1, VEGFA, RACGAP1, PIK3C3, HNRNPK, MMP14, ESRP2, MAPKAPK3, BMP2, KCNE5, H4C9, DEAF1, PEX2, CASP5, SMG6, FMN2, NSMCE3, OR8U3, GNG2, RTL1, TBC1D2B, SOST, INTS3, HACD2, CD3E, RPL17, BUB3, FZD1, DRD4
Column: pone.0200003.s006.txt--Unnamed_193

Paper: PMC6049916 (part 64 of 145)
